Paper: PMC5863915
Source: Rummagene, which extracts columns of genes from supplementary tables. Genes are given as human symbols even where the study used another organism, and not in the table's order.

Column: nihms904510.nxml--Unnamed_0
Caption: the SNPs. No significant (P<0.05) burden tests were observed for the NNRTI-based regimen group (**Table 4**)  Gene level associations between the 13 genes and response to HAART by type of regimenGeneABCB1ADH1ACYP1A2CYP2A6CYP2B6CYP2C19CYP2C9CYP2D6CYP2E1CYP3A4CYP3A5NR1I2UGT1A1
Genes (13): NR1I2, CYP2B6, ABCB1, CYP2E1, CYP2D6, CYP3A4, CYP2C19, CYP2A6, CYP1A2, CYP2C9, CYP3A5, UGT1A1, ADH1A
